Paper: PMC8217968
Gene lists read by software from the paper's tables and supplementary files (Rummagene). Names were converted to human gene symbols, whatever the organism studied; row order is not kept.

Column: JEM_20202592_TableS7.xlsx-Table_S7-Negative_selection_STAT3_and_20_genes_displaying_HI; JEM_20202592_TableS7.xlsx-Table_S7-Unnamed_2
Caption: of 0.26 (among the top 2% of human protein genes in terms of constraint; **Table S7**)  lists the summary of parameters correlated with negative selection (STAT3 and 20 genes displaying HI)  Click here for additional data file
Genes (21): GATA2, ACTB, NFKB1, CD46, STAT3, PTEN, RANBP2, TBK1, NFKB2, SERPING1, KMT2D, IKZF1, RPSA, CHD7, NFAT5, TBX1, TNFAIP3, PSENEN, CTLA4, BACH2, NCSTN
